Paper: PMC3248654
Gene lists read by software from the paper's tables and supplementary files (Rummagene). Names were converted to human gene symbols, whatever the organism studied; row order is not kept.

Column: ijbsv08p0124.nxml--Gene
Caption: to the suggestion from the reviewers, however, the Q-PCR primers information in the Table **1**  Primers used for Q-PCR validationATP6V1B2C3CCL2DDIT3GLRX2SLC39A14TNFRPL32b
Genes (7): ATP6V1B2 C3 CCL2 DDIT3 GLRX2 SLC39A14 TNF
